Paper: PMC11323835
Gene lists read by software from the paper's tables and supplementary files (Rummagene). Names were converted to human gene symbols, whatever the organism studied; row order is not kept.

Column: 2317-6385-eins-22-eAO0627.nxml-Table_1-Unnamed_0
Genes (5): IL10, IL6, IL17A, CCL2, TNF
